Source: Rummagene, which extracts columns of genes from supplementary tables. Genes are given as human symbols even where the study used another organism, and not in the table's order.

Genes (14): CD46 CD48 IFITM1 CD44 CD6 LAIR1 IFITM3 CD2 CD63 CD38 CD58 SLAMF6 CD5 ICAM3
Column: oncotarget-07-29287.nxml--Only_in_T_cell_blasts_exosomes_25
Caption: in exosomes from Jurkat cells or from T cell blasts. We show in Table **1**  Membrane proteins differentially detected by MS-based methods in exosomes from T cell blasts or Jurkat cellsSyntaxin 7Syntaxin 4Integrin β2HLA-I-B & C2-microglobulinCD74 (invariant chain)CD3δCD5CD46CD2CD63**CD48CD58CD44CD38CD6CD97IFITM1IFITM3Fas (CD95)ICAM3LAIR1SLAMF6LFA-1

Paper: PMC5045396
